Gene lists read by software from the paper's tables and supplementary files (Rummagene). Names were converted to human gene symbols, whatever the organism studied; row order is not kept.

Genes (12): MBD3L2 RUVBL1 MYH3 GUSB TRIM43 GAPDH DUX4 RUVBL2 MYOG SMCHD1 KHDC1L ZSCAN4
Column: 41598_2021_3030_MOESM4_ESM.xlsx-Sheet1-Unnamed_4
Caption: Supplementary Information 4

Genes (1308): INCENP SFPQ ORC2 NFKB2 TIMM29 MAP1S RANBP1 SRP72 SH3GL1 HSPD1 VRK3 TPM3 WDR5 LMNB2 RCC1 TRA2B PFKP CNN3 MPG CHEK1 NFKB1 UPP1 DHX38 FERMT2 HDAC1 RUNX1 PELP1 ADD1 CSNK1E CHTOP CFAP20 KPNA2 DDX56 NDUFS3 SF3B6 RPL30 DBNL SIRT6 SRPRA PPP1R10 NUP107 CNN1 NUP188 TCF20 RTF2 YWHAH ZNF638 H2AX SCAF8 EMC1 HSDL2 RPL38 TAF15 SUGP1 C8orf33 TOP1 DECR2 TXLNA PMS2 CDCA2 ITSN2 ZNF598 HDGF MRE11 LAS1L NAT10 LSM12 KMT2A KIF2A RPS11 INTS2 RASA3 EXOSC3 FLNA CCT4 PCID2 ARPC1B EWSR1 RFTN1 GAPDH DCD IRF2BP2 ELOC MAD2L1BP MED25 HADHA SEPTIN6 UTP4 VPS37B MISP GIGYF2 TFCP2 NIP7 ACTR2 CLTC CHAF1B FUBP1 HAPLN1 CCT6A ZHX1 PCMT1 DDX39A NDC1 NUP160 KIF4A KIF18B EED MSL1 IMPDH2 NDC80 ALYREF MIA3 TXNDC5 RFC1 POLR2H SRRM2 WIZ SGO2 RALY TASOR OCIAD2 FAM168A DTX3L XRCC6 EIF3D H1-1 MBOAT7 IQGAP1 SMARCAL1 RPRD1B AMMECR1L CALML5 KAT7 USP3 TRMT1L CKAP5 CSTF1 UBE2I SERPINB3 CSRP1 ARPC5L RBM38 GNB1L TAGLN2 SNRPE SRSF11 RUVBL1 EMD KRT18 PNN PTBP1 MTA2 EIF2AK2 NFIC GOSR2 DDX39B GOLGA7 NEDD1 CARMIL1 SRSF1 RAD50 PPIH CSNK2A2 RPS3 AHCTF1 ELAVL1 TFAP4 TCOF1 RHOF XPO1 EEF1A2 CMSS1 YTHDF2 RPS27L RBM39 RIF1 PDLIM5 TECR U2SURP NUP98 KIF20A PCNA NUP153 SGPL1 HSPA5 JUND HSD17B10 ZC3H11A MTHFD1L CPSF2 XRN2 ASPHD2 LRRC47 NHERF2 RBM8A KDM1A TEX10 LMNA RPS16 USP7 SMARCAD1 PRMT1 CUL5 CKAP4 RPS3A PDIA6 FXR1 MDN1 ZNF217 SF3B4 C1orf35 MYLK FGF2 GNA12 PRSS3 PARP14 NOL6 NUMB AKAP1 SNRPA1 RRP7A RPL10A KLF5 DLGAP5 RUNX3 NUP85 KIF22 VDAC3 APOBEC3C SIN3A HNRNPA2B1 MEMO1 TARS2 SEC24C CNN2 RRP12 EEF1G DIS3 POLR2E RPS17 MCM5 SMTN MCM6 EXOSC8 CGGBP1 MRPL14 KDM3A PLCB3 PKM RNF40 SPTAN1 NSUN5 INTS4 SMC2 NABP2 WTAP RSL1D1 MSH6 PALLD LANCL2 ARPC2 RPL9 XRCC5 PPIB PRPF19 ACAA1 SMAP1 ACTBL2 RAB13 RPS6 GATD1 SEC23A SF3B5 SEPTIN7 KDM2A KHDRBS1 PARN EXOSC6 USP36 ALKBH5 HNRNPLL SDE2 NOL11 KHDRBS3 HCFC1 PPIL4 KIFC1 CRKL FBL RBM25 NUP35 GATAD2B BCAS2 G6PD SYNPO NOP56 MRPL12 UQCRC2 TANC1 RBM26 GNG12 SYF2 VEZF1 INTS9 NAA50 ACLY PGAM5 ZNF609 FDXR BBX NUP62 FEN1 WDR43 CDK2 INTS11 INTS5 RBM17 CPNE3 PRPF38B LRRC59 FAU U2AF1 GRB2 AKAP8 TBL2 NF2 MAPRE3 LBR PHB1 S100A8 PTRH1 TRIM25 CENATAC DDX46 RNGTT DPYSL2 BCLAF1 SMARCA5 CSRP3 DRG1 ORC5 SMNDC1 DSG2 GUF1 SND1 ARG1 SEPTIN5 HNRNPH2 MLKL PAK4 FLNC HNRNPC HNRNPU GTF2H1 MBNL1 SLIRP QSER1 NUP43 MNAT1 MAPK1 H3-7 SEH1L SRRM1 BZW2 LEMD3 ARPC3 DDX1 MKI67 KLK5 CLTA NCBP1 TUBB3 MAP2K3 MORC3 GNAI3 PFKL DARS1 LRWD1 FASTKD2 SCRIB EPC2 MAGEA4 RPP40 RBM15 EVPL SART1 DNAJC10 KIN MSH2 PPIL2 PCBP1 POLR1D FSCN1 CASP14 FBXL18 GPX4 PCLAF PPP1R18 RANBP2 MATR3 USP5 HSD17B11 MICALL2 ERCC3 MTPN CNP PSPC1 TTF2 PPP1CA UBE2D3 SEC61A1 PIF1 RPS5 PDLIM2 GNAS MLH1 RBM3 RAE1 BLM FOCAD TAF4 PHF3 INTS3 FARSB FOSL1 SRP9 NGDN CCT8 RBM22 DMAP1 RPS7 SLC25A11 CPSF1 MYO1D CBX5 SNRPD3 MCM3 HLTF KDELR2 RCC2 UBAP2 RPL22 P4HB PEF1 GTF2H3 SRBD1 LUZP1 FABP5 HSD17B4 TK1 ACIN1 THAP11 PIP5K1A LYPLA2 SP1 BAIAP2L1 ATM MAGEB2 HK1 TOP2A FUS EXOSC10 CAPRIN1 RPLP1 RAD21 DDX17 PFN2 AK2 NPM1 FOXK1 ISOC2 TFB2M CKAP2 HNRNPF RFC4 NTHL1 POLR1E SNW1 ANAPC10 RRP1B ADSL TUFM SEC11A ARPC1A SNRNP200 ATP5F1A PRPF8 RNF2 SLTM PKP2 PRPF4 JMJD1C ABI1 TFB1M SF1 IBA57 EXOSC4 MTX2 MACROD1 NFATC1 PDS5B HNRNPA3 PRDX2 EIF4A3 RPSA RPS23 TRIM47 TUBB DSP SLC25A5 PFKM OARD1 TRIM4 PARP9 MELK JUN ZNF618 ALDH18A1 MTG1 APOOL STRAP CSK SRSF7 TCHP MYD88 MCM4 PPIA RPUSD3 CSTF3 ACTG1 SRSF9 HDLBP TAF2 NDE1 PPIL1 ATP5F1C CPNE4 ZNF326 CDYL SMU1 MAP4K4 RNMT CDCA5 TUBB4A ZMYM3 STAU1 HNRNPDL IFI16 ISY1 NDUFB10 PRKDC BCCIP UHRF1 PICALM ACAT1 RHOQ WDR33 RPL15 ERCC2 PPP2R1A NF1 GSTP1 CTNNA1 ACSL3 CTSL RAB34 DENR ILF2 RFC3 HNRNPM POU2F1 ZNF384 PIAS2 LMNB1 HASPIN CCT7 LIG3 UQCRC1 RNH1 EXOSC7 BTF3 NLE1 ATPAF1 WDR45B ARHGEF2 CYC1 AMT NES SEC24B TSG101 CHD4 MAX CAND1 CHMP1A BAIAP2 RPL4 PDLIM7 SLX4IP NUFIP2 CIT DDX47 SLC25A6 MYO1B SH3KBP1 CDKN2AIP AHCY RPL18 AURKA ESCO2 RBM14 CEBPB RPS2 QKI MED1 CENPM RPL19 SERPINH1 ERCC4 SRP14 CLK3 SKA1 FLOT2 NACC1 GTF3C1 OGT CHAMP1 FAM120B MYBBP1A PTGES3 EFTUD2 LUC7L3 SFXN3 SNRNP70 NDUFS1 ARID1A PRKRA DHX40 GTSE1 KIF2C CPSF6 ABCF1 SNRPD2 SRP19 TSLIG3B AQR FIP1L1 POLR1F CORO2A MRPL32 WDR36 UTP18 DNAJC2 RBM27 PRRC2A SMC4 NOP10 CYFIP1 H1-10 NAF1 PHF5A NPM3 FNDC3B MGST3 CTBP2 NAA10 H1-0 GTF3C3 INTS12 PRC1 CWC15 ANAPC1 TOE1 LARP4 CAMSAP2 UTP6 CNOT12 SUZ12 RIOX2 CMAS ARID2 SNRPD1 PLD3 FAM120A BRCA1 TEFM THYN1 OLA1 DKC1 LGALS1 UBE2A DYNLT1 SF3A1 DSG1 MCTS1 NACA SPTBN1 WDR18 CD2AP RPL8 POLR1A RPL31 PPP1CC PSMC3IP NOSIP ILF3 RTRAF FLNB YWHAQ MICU2 HNRNPH3 SCAF11 SRSF2 KIAA1671 DDB1 CTNND1 ARL6IP4 TRIM33 RPS29 ACTN4 PREB AIMP2 RPP38 NSL1 ADAR HDAC2 EIF1 MAP1B CYFIP2 RANGAP1 RPS21 PRPF31 MTPAP EXOSC1 NUP58 ISG20L2 THRAP3 SYNE1 ZFR GTF3C5 TRIM22 TSLIG2 TP53BP1 HSPB1 INPP5K MIDEAS SPCS1 BAZ2A PHB2 NDUFA10 ANXA1 EEF2 TAF5 SP100 SLC25A13 NUSAP1 SEC61B RECQL4 TRIR TXN PRPF18 TIGAR SRGAP3 RAN ZHX2 EDC3 GMPS TBL3 VDAC2 SPATA20 NEDD8 ZNF281 SMARCC1 PSMA1 AMMECR1 CDC5L WDR75 KPNB1 TPR TOMM22 TGFB1 CDK9 PMPCB SNU13 GTF3C2 MRM2 CUL3 TXNRD1 NOP58 CFL1 GSK3B SEC23B SRP68 FOSL2 THOC3 HSPA14 HMMR DHX36 NDUFA9 LAMB3 PPA1 S100A9 ACTR8 POLDIP2 OAS1 RUVBL2 VDAC1 UFM1 SREK1 GGCT ATXN2 SF3B2 MOCS2 HNRNPAB PSME2 SON IMMT EXOSC5 SRSF10 NUF2 POGZ CTPS1 MRGBP PLK1 MAGED2 COIL CALD1 C8orf82 RPP30 TPX2 EIF2S1 RNF168 DNAJA3 ATAD1 PXK TMA16 EXOSC9 ERAL1 PSIP1 SNRPC TUBB4B GTF2H4 RRBP1 PNO1 RPS15A RARS1 TSPYL5 EMG1 ETV6 USP10 RPS10 CELF1 PRPF40A TSLIG3A HSPA8 PACSIN3 EIF3H H4C1 MAP4 PDLIM4 DSC1 EHD4 RFC2 NUP133 RECQL PRRC2C PARD3 DSTN SENP1 SRSF3 RB1 MVB12A SMC1A CSRP2 SPATS2L NCKAP1 DDX21 SPAST SRPRB MAP4K3 GRSF1 DNAJA1 ARGLU1 CAV1 PLEC GPKOW XTBD1 ACTN1 SYNCRIP RPP14 PTPN11 DBN1 OPA1 TRMT112 SMARCB1 RACGAP1 STAG2 NUMBL WAC VRK1 POLR2I RAD51C WAPL DDX24 DSN1 SUFU TFAM CORO1C TUBA3E ABCD3 UBL5 AGPS TAB2 RPS9 SH3BP4 SAP18 RNF20 MACF1 MTCH2 PPP1CB PKP3 NDUFV1 KPNA4 DIDO1 RPS18 PURB RPS19BP1 VRK2 SMARCA1 NUP54 STT3B FNDC3A PCSK6 NSMCE3 GTF2E2 RPL12 EIF5B SMCHD1 CCAR1 RPS25 DDOST PRDX4 YWHAG DOK1 WDR74 CCT5 VASP SENP2 GNA13 GTF3C4 SERBP1 MTCH1 PPP1R9B PTBP3 SMARCE1 EIF4G1 MED23 G3BP1 RAB21 NUDT16L1 HNRNPD SGF29 TPM4 DPF2 STAT1 RPS14 YTHDF1 CCT2 DNAJA2 LACTB RPL3 JUP NUP93 RUNX2 COMTD1 RPS28 SEPTIN11 PARS2 ATXN2L ZC3HAV1L CHCHD3 NELFE MDC1 PPP1R12A YES1 MTHFD2 FBXO22 DHCR24 CAPZB U2AF2 RING1 ZC3HAV1 TRA2A RAMAC MACROH2A1 DLAT MPP7 VPS28 GRWD1 GART TMEM201 NDUFA5 NFIB FAM168B BAG2 RPS19 CORO1B MTHFD1 SLC16A1 BAZ1B SLFN5 SLC25A1 RTCB FUBP3 DAZAP1 DHX33 TCF4 KPNA3 IDH3B AHNAK PABPN1 SLAIN2 ANAPC7 ADRM1 PRDX1 DOCK7 PML TXNL4B SNRPF CDK5RAP1 BIN1 MGMT CBX3 EEF1B2 TUBB6 LSM14B DNMT1 CHERP CCNB1 PABPC4 TMPO ZNF691 SRP54 RELB LRRC40 THOC2 RBM33 DDX5 KCTD14 STOML2 FHL2 SF3A3 RPS27 CHD7 CCDC9B NCAPG HNRNPR NIN PLCD3 SEPTIN10 FN3KRP ECI2 ID1 RBM5 ZNF185 YLPM1 TCERG1 RBPJ PDZD11 APTX SRRT WDR82 HELLS PLPBP EIF4E LANCL1 LAMC2 CPOX PCBP2 VIM ZMYND8 EZHIP ZNF280B PES1 DHRS2 PTK2 IRF2BPL TRIP12 SF3A2 FARSA TMEM209 HNRNPL HPF1 PUF60 WDR3 PAWR EEF1D NSD3 PEAK1 PSRC1 YEATS4 CCT3 SUN1 SEPTIN9 ZC3H15 HMGB2 BUB3 FBXL12 ACTL6A UTP25 MBD3 RFC5 CAPZA1 MAPK1IP1L CMTR1 SHKBP1 SLC25A3 SMC3 RTCA MTREX OSBPL10 UTP15 AURKB NTPCR EIF5A NBN NUP214 RPS20 PARVA ORC3 TRIP6 ENY2 HEXIM1 NUMA1 THOC5 MPRIP YRDC RPS12 CARS1 IK AAAS DNAJB11 DCLK1 MYH9 DEK ZNF207 LARP1 PWP2 UBE2L6 OAS3 CTNNA2 NONO C5orf24 MED15 PTBP2 HNRNPA0 ORC6 MPLKIP FASN POLR1G RACK1 SMURF2 CCNT1 SKP1 DNPEP PHF20L1 NCAPH RPL6 ABLIM1 PALM2AKAP2 KAT8 KIF23 MORF4L1 GLUL SNRPB2 STAT3 RPL24 MYO1C CDC20 RPL11 SDHB SMARCD2 TMEM33 PRDX6 SH3PXD2B PRPF6 DPM1 HNRNPK USP22 ZSCAN31 CENPF KHSRP RSU1 JUNB C2CD4C EXOSC2 YWHAZ DDX52 PDCD2L SF3B1 CDK7 ADNP NECAP1 FOXRED1 RPL21 HMGA1 DHX9 BARD1 PAICS GTF2I DDX18 RPL23 KLHDC8B CDK2AP1 ZC3H7B DECR1 UBE2L3 FHOD1 THOC6 SF3B3 CPSF3 RPN2 FRG1 RPLP2 VARS1 RPL27A RPN1 SHROOM3 S100A10 INTS6 CBX8 C1orf174 HNRNPH1 ERH SMARCC2 NUCLEOLIN ISG20 RPS8 RAVER2 CBFB NUP205 VAPA SNTB2 DHX15 XAB2 C1QBP PHLDB2 CTTN ZC3H14 GAS2L3 DEPDC1B DDX49 PDS5A DYNC1H1 HADHB RPS13 TLK2 PARP1 SDHA CDC73 SPC24 MRPS11 NUP155 FSD1 SBSN MYL6 ANAPC16 SHC1 DPY30 KLF16 MAFF ACTB BRIX1 GNPNAT1 SRSF6 TOPBP1 RWDD2B PARK7 GLYR1 PLOD1 SNX8 PELO SPATS2 RPL14 HEATR1 DDX6 STEEP1 CAPZA2 RBM42 UBE2S S100A16 ANLN POLDIP3 CPSF7 RPS24 NOL8 MCM7 DUT BRME1 TGFB2 LIMA1 UBE2D2 CSDE1 NUDT21 SLC25A10 GPNMB ILK CCDC57 RPL13
Column: 41598_2021_3030_MOESM3_ESM.xlsx-proteinGroups-Unnamed_4; 41598_2021_3030_MOESM3_ESM.xlsx-proteinGroups_2-Unnamed_4
Caption: Supplementary Information 3

Paper: PMC8654949
